Source: Rummagene, which extracts columns of genes from supplementary tables. Genes are given as human symbols even where the study used another organism, and not in the table's order.

Genes (12): BYSL, BAG2, CCT2, WDR12, CCT7, NIFK, DCAF13, GAPDH, POLR1C, WDR3, RRS1, NIP7
Column: DataSheet1.docx-1-Symbol
Caption: Click here for additional data file

Genes (154): SLC7A11, AIMP1, TXNRD1, TMEM14C, ZFP69B, COPA, EPRS1, C8orf33, PRDX1, CCDC86, DCAF13, TRIM54, TRMT10C, DPH3, VIRMA, FERMT1, SRXN1, SRPK1, AFG2A, SLC25A32, NOLC1, RAP1GDS1, POLR2K, CSE1L, PTK2, CCDC77, PNO1, PHF20L1, PSMD4, UTP23, AXIN2, DPY30, HEATR1, WDR3, CAD, CCT3, DDX1, RBM24, TYW2, SNRPC, PHYHIPL, DPH2, NUCLEOLIN, CDC123, HSPD1, ASPH, ADSL, HSF1, GLA, NEIL3, CCDC138, CCT7, MRPL9, ARMC1, CSTF2, PARP1, CGREF1, AATF, APIP, PABPC1, BZW2, RUVBL1, PSMD14, POLR1C, PRPF19, DHX57, PPIL1, ATIC, RACGAP1, OTUD6B, UTP4, NELFE, POLR1A, PRKAA2, MTERF3, LYAR, SLC22A11, TGS1, VARS1, SUV39H2, DAP3, ASF1A, NIP7, EHMT2, PPAT, NIFK, TSN, CACYBP, BYSL, MTBP, TWNK, MRPS23, STT3B, WDR46, HNRNPU, TOX3, AIFM2, PFDN6, MCMDC2, NUDCD1, PWP1, UCK2, MRPL50, STIP1, FSAF1, ABCB6, RRP15, HSP90AB1, CABYR, FLVCR1, XPO5, SACK1D, CCT4, TTL, EIF2B4, DSCC1, CCT2, KPNA2, WASHC5, TKT, PEX2, CILK1, TRIM27, EIF3H, RRS1, CEMIP2, WDR12, MAD2L1BP, RPP40, NSMCE2, HSPH1, WRNIP1, GNPAT, ALDH3A1, NARS1, CAP2, PAK1IP1, EID3, COPS5, AARS1, CPLX2, ATP6V1C1, TMEM14B, MED20, UGGT1, CHRAC1, TATDN1, MINPP1, TRIM16, UBAP2L, WDCP, BOP1, NUP37, MTDH
Column: DataSheet1.docx-3-Symbol
Caption: Click here for additional data file

Paper: PMC8262200
